Source: Rummagene, which extracts columns of genes from supplementary tables. Genes are given as human symbols even where the study used another organism, and not in the table's order.

Genes (7): MMP12, MMP13, MMP2, MMP20, MMP7, MMP8, MMP9
Column: pone.0185456.s004.docx-0-gene
Caption: of genotype in studies from meta-analysis and systematic review were in S3 Table and **S4 Table**  Distribution of genotype in studies from systematic review.(DOCX)  Click here for additional data file

Genes (9): MMP1, MMP12, MMP13, MMP2, MMP20, MMP3, MMP7, MMP8, MMP9
Column: pone.0185456.s002.docx-0-gene
Caption: dominant model, recessive model, additive model. The definition of comparison model was listed in **S2 Table**  Definition of comparison model.(DOCX)  Click here for additional data file

Paper: PMC5619784
